Paper: PMC6097729
Gene lists read by software from the paper's tables and supplementary files (Rummagene). Names were converted to human gene symbols, whatever the organism studied; row order is not kept.

Column: 10519_2018_9913_MOESM1_ESM.docx-0-Gene; 10519_2018_9913_MOESM1_ESM.docx-1-Gene
Caption: Supplementary material 1 (DOCX 206 KB)
Genes (11): CMIP CNTNAP2 CYP19A1 DCDC2 DIP2A DNAAF4 KIAA0319 KIAA0319L PCNT ROBO1 S100B
